Gene lists read by software from the paper's tables and supplementary files (Rummagene). Names were converted to human gene symbols, whatever the organism studied; row order is not kept.

Genes (19): ACTN2, ACVR1C, CHRM3, CNN3, CYBRD1, CYP26B1, GRM6, KCNH3, LOX, MCF2L, PRPS1L1, PTGER3, RYR2, SERPINE2, SLC16A5, SLC22A2, SORCS2, WNT5B, ZDHHC14
Column: Table_2.xlsx-Dnreg_4C12vIso-Molec-Unnamed_8
Caption: activation, and effector function/phenotype stability. Gene Ontology analysis similarly revealed activation of these pathways (**Supplemental Tables 2**)  Click here for additional data file

Genes (25): ACTN2, ACVR1C, AMPD1, ASPH, CHRM3, CNN3, CYBRD1, CYP26B1, ELFN1, G0S2, GRM6, KCNH3, LOX, MCF2L, PTGER3, REC8, RYR2, SERPINE2, SLC16A5, SLC22A2, SORCS2, TMEM108, WNT5B, ZDHHC14, ZFP2
Column: Table_2.xlsx-Dnreg_4C12vIso-Biol-Unnamed_8
Caption: activation, and effector function/phenotype stability. Gene Ontology analysis similarly revealed activation of these pathways (**Supplemental Tables 2**)  Click here for additional data file

Genes (15): CDH13, CHRM3, CNN3, GRM6, ID1, LAMA5, MASP2, PRAG1, RAB6B, SLC22A23, SLC27A6, WNT5B, ZBTB16, ZCCHC12, ZDHHC14
Column: Table_2.xlsx-Dnreg_TL1A_IL2vIso-Molec-Unnamed_8
Caption: activation, and effector function/phenotype stability. Gene Ontology analysis similarly revealed activation of these pathways (**Supplemental Tables 2**)  Click here for additional data file

Genes (20): ACP4, AMPD1, CDH13, CFAP74, CHRM3, CNN3, CPLANE2, ELFN1, GRM6, ID1, LAMA5, MASP2, RAB6B, SLC16A8, SLC22A23, SLC27A6, WNT5B, ZBTB16, ZCCHC12, ZDHHC14
Column: Table_2.xlsx-Dnreg_TL1A_IL2vIso-Biol-Unnamed_8
Caption: activation, and effector function/phenotype stability. Gene Ontology analysis similarly revealed activation of these pathways (**Supplemental Tables 2**)  Click here for additional data file

Paper: PMC6652149
